Gene lists read by software from the paper's tables and supplementary files (Rummagene). Names were converted to human gene symbols, whatever the organism studied; row order is not kept.

Genes (15): CYP4F3, LTC4S, MGST1, CYSLTR2, CYSLTR1, ALOX5, MGST2, MGST3, PLA2G4A, LTB4R, PTGR1, ALOX5AP, PLA2G5, LTA4H, LTB4R2
Column: 439_2011_963_MOESM1_ESM.xls-Supplemental_Table_1-Supplemental_Table_1_Previously_Assocated_and_Haplotype-tagging_Leukotriene_Pathway_SNPs_Variants_Selected_for_Genotyping
Caption: Supplementary material 1 (XLS 729 kb)

Genes (8): ALOX5, LTA4H, MGST2, MGST1, ALOX5AP, CYP4F3, PLA2G4A, MGST3
Column: 439_2011_963_MOESM2_ESM.xls-Sheet1-Supplemental_Table_2_Association_Results_of_Haplotype-tagging_SNPs_of_LT_Pathway_Genes_in_Stages_1_and_2
Caption: Supplementary material 2 (XLS 180 kb)

Paper: PMC3092945
